Source: Rummagene, which extracts columns of genes from supplementary tables. Genes are given as human symbols even where the study used another organism, and not in the table's order.

Genes (321): RAB6B STAT5A EBF1 TMEM170A HES2 SMOC1 ZHX3 PSME1 HS2ST1 TNFRSF10B ATL2 RAD51B NAIF1 NFATC3 TFG PLLP TAB1 NBPF11 DPP10 NT5C1B-RDH14 ADCY5 RTL6 NCKAP5 TRAF6 ZMIZ2 TP73 SLC2A4 ATF3 POU6F2 NUP62CL GRIA2 ARAF WIPF2 CAMK1D SMPD1 ATF6 OCEL1 NRP1 KDM5C SLC25A41 SIK2 AGAP3 SH3PXD2A VPS25 RAB11FIP3 TP53AIP1 NUDT11 FIBCD1 RSL1D1 CX3CR1 ADAR NECTIN2 P2RX7 SLC30A4 NUP98 NCALD SH2D5 SPRR2G SNX21 NUAK2 FAM168A NR2C1 CTC1 OGFRL1 RAB15 YAF2 TMEM79 KANK4 CD2BP2 XRN1 LMO4 MYO3A CHST5 ANKRD52 ZNRF3 CCDC13 PON1 PEA15 TENT4B JADE2 ATP4A DESI2 SBSPON TCIM CSNK1G1 KAT8 MKNK2 C6orf120 MTX3 PRKAA2 ST6GALNAC2 SLC35F1 CNPY3 RP2 KDM5B IER5L ONECUT2 TMEM35A MED7 SYN2 R3HDM2 SEC63 LRRC10 HEYL EDN3 SACK1B CFAP77 SMIM11 C1orf74 RPS6KL1 MCL1 CHST3 DUOXA2 TSPAN33 PRKD3 LRATD1 RNF24 BMP1 COQ9 BTN3A2 TIMM22 DAG1 BTBD9 IRF2 E2F2 GINS1 RASAL1 COPB1 CA12 CLDN2 FMO5 TUBB6 TTC4 EIF5A PEG10 APLN CDH11 MOGAT3 ZNF316 PLPP7 PRMT3 SLC35C1 ADA2 DNAJB11 TRIM46 SNX8 MSX2 BCO2 ZFC3H1 DUSP1 SYS1 EEF1AKMT3 BRAF ZNF519 ZNF865 FXYD6 NCAPG2 SGPL1 KANK2 CENPO MTCL2 NDUFB8 KCNA1 LRPAP1 GATA4 PTGDR SECISBP2L DTWD2 SOST CCNE1 TVP23A CHSY1 STRN3 ARMC3 GRID2 DYRK2 PDE6G FAXDC2 KRTAP2-2 SERINC5 KCNH3 DLX6 SLC4A1 ZNF853 FCF1 PPA2 TRIM68 ITIH5 AP5B1 GGT5 SIAH3 AKIRIN1 STX2 CD44 CTNND1 CAMKMT FAM86B1 ANKRD13A RMND5A TMEM204 SRRM4 PGAP3 NR2F1 WNT2 ZNF740 SUSD4 XIRP1 IGFBP5 SMAD7 UNC5B CDKL2 TLN2 TBKBP1 VEPH1 MAP3K19 GRB10 RPS6KA6 ZNF101 EPCAM HAND2 SLIT3 THEMIS BDKRB2 LCLAT1 HOXD3 LRFN1 BSN UACA FHL3 VCAN AIDA ZNF490 SELENOK IRX4 TIMM8A DET1 APEH AFF1 SNTB2 FAABTP NSL1 DUSP18 BECN1 XPR1 MUC21 RSPRY1 CDX2 PDZD11 FEM1A SCMH1 MAPK10 PDGFB LRRC27 SH3BGRL3 WNT4 CCDC71 ZRANB1 GPR65 ATP11B ISX THAP12 FRAT2 NAALAD2 CGNL1 ATP8B3 MAP3K20 TPX2 GPATCH2 C5 GDPD5 TMEM207 ATPSCKMT DPEP1 ARHGAP24 DOCK9 BRD4 SLC26A6 RNF4 SLC25A18 HSPG2 DAPK1 IL10RA RAB23 TP53INP1 RGS8 EIF2AK3 CD58 RPTOR OSCAR SMIM9 IQSEC2 ETV6 MPIG6B EXOC6B SEMA4F TMEM245 PAX7 PPARGC1B HMGCS2 NIP7 SCN1A WNT8B PMP22 BEND3 TMPO IFIT5 ANKRD36B CACNA2D1 AMT EFNA5 IL1RN SYT11 STAC ARHGEF7 ATXN7 B4GALNT2 ARHGAP31 CRB3 PIANP RHEX WDR3
Column: med-2023-0649-sm.xlsx-Sheet1-Unnamed_3
Caption: Supplementary material

Paper: PMC10276612
